Paper: PMC12867234
Gene lists read by software from the paper's tables and supplementary files (Rummagene). Names were converted to human gene symbols, whatever the organism studied; row order is not kept.

Column: pone.0340271.s003.pdf-0-Markera
Genes (6): KLRB1, IL7R, CD19, CD8A, CD4, PTPRC
